Gene lists read by software from the paper's tables and supplementary files (Rummagene). Names were converted to human gene symbols, whatever the organism studied; row order is not kept.

Genes (10): ACTR5, CSTF1, DNMT3B, SS18L1, STK35, TM9SF4, TOMM34, TTI1, YTHDF1, ZFP64
Column: Table1.DOCX-3-Gene

Genes (14): ALKBH5, EIF3A, ELAVL1, FTO, G3BP2, HNRNPC, IGF2BP1, IGF2BP2, IGF2BP3, LRPPRC, RBM15, VIRMA, YTHDC1, ZCCHC4
Column: DataSheet1.PDF-8-RNPA2B1_RBMX

Genes (12): ALKBH5, ELAVL1, HNRNPA2B1, IGF2BP1, IGF2BP2, IGF2BP3, LRPPRC, PRRC2A, RBMX, WTAP, YTHDC1, YTHDF2
Column: DataSheet1.PDF-8-YTHDF1SND1

Genes (13): ALKBH5, FMR1, IGF2BP1, IGF2BP2, LRPPRC, PRRC2A, RBM15B, RBMX, SND1, VIRMA, WTAP, YTHDC1, YTHDF2
Column: DataSheet1.PDF-8-IGF2BP3

Genes (10): ALKBH5, HNRNPA2B1, IGF2BP1, LRPPRC, RBM15, RBM15B, RBMX, VIRMA, YTHDC1, YTHDF2
Column: DataSheet1.PDF-8-YTHDF1_ZCCHC4

Genes (10): EIF3A, FMR1, IGF2BP2, METTL14, RBM15, RBM15B, SND1, YTHDC1, YTHDC2, ZC3H13
Column: DataSheet1.PDF-9-LRPPRC_PRRC2A_VIRMA

Genes (11): ELAVL1, G3BP1, IGF2BP1, IGF2BP3, METTL14, METTL3, PRRC2A, SND1, VIRMA, WTAP, ZCCHC4
Column: DataSheet1.PDF-9-HNRNPCLRPPRC

Genes (17): CBLL1, ELAVL1, FMR1, FTO, G3BP2, IGF2BP1, IGF2BP3, LRPPRC, METTL3, PRRC2A, RBM15, RBMX, VIRMA, YTHDC1, YTHDF2, YTHDF3, ZCCHC4
Column: DataSheet1.PDF-10-YTHDF1

Genes (20): EIF3A, G3BP1, G3BP2, HNRNPA2B1, IGF2BP1, IGF2BP2, IGF2BP3, LRPPRC, METTL16, METTL3, PRRC2A, RBM15, RBM15B, RBMX, SND1, VIRMA, YTHDF2, YTHDF3, ZC3H13, ZCCHC4
Column: DataSheet1.PDF-10-YTHDF1_1

Genes (20): CBLL1, EIF3A, G3BP1, G3BP2, HNRNPA2B1, IGF2BP1, IGF2BP2, IGF2BP3, LRPPRC, METTL16, METTL3, PRRC2A, RBM15, SND1, VIRMA, WTAP, YTHDF2, YTHDF3, ZC3H13, ZCCHC4
Column: DataSheet1.PDF-10-YTHDF1_2

Paper: PMC11341457
